Paper: PMC9925981
Gene lists read by software from the paper's tables and supplementary files (Rummagene). Names were converted to human gene symbols, whatever the organism studied; row order is not kept.

Column: ijmsv20p0267s2.xlsx-TISCH_Health-Unnamed_6
Caption: Supplementary table 1  Click here for additional data file
Genes (2020): DUSP6 NINJ1 ISOC2 PHKB GLIPR1 PA2G4 AFF3 MEA1 PNOC UBA1 MYO1G FLT3LG PLAC8 RPL36A HLA-DQA1 CEBPD PLCB2 SHISA5 GAPDH CD55 PSMA5 AGO4 CLU SP100 FAM110A RIC3 ACTN4 SMCHD1 NUCLEOLIN UBE2Q1 LAP3 IMPA2 APOBEC3G LAPTM5 NCK2 CAPN2 SPG21 COBLL1 F13A1 TGFB1 STUB1 DNAJB11 MYL12A RPN1 TXNIP ITK H2AJ CRTAP CLEC4A TUBB1 TXNDC17 AKR1A1 TTC38 CCNY THEM4 UNC119 BCAS4 CAMK1D SNCA GRB2 MPHOSPH8 PRKCB SSR3 TLR2 PRELID1 GRN ADD1 SH3GLB1 CD81 CHD9 PLXNC1 CAPZA2 ALDOA TUBA1B SCIMP PDIA6 PPP1R2 CASP4 SPINT2 LDLRAP1 TXNL1 ARRB2 ARPC3 CCDC167 CD160 ATP6V0D1 ENSA STMN3 G6PD ANXA5 IFITM2 LTBR CD79B NPC2 SLC25A45 BCL9L NFAM1 CHMP7 NAIP ZRANB2 RPL41 ZNF292 TNFAIP2 DGKD SYNRG NQO2 CCR2 SPARC H1-10 PBXIP1 ARMCX6 CDKN1B DDX18 SH2D1A CD93 PPP1CA HNRNPF CTDSP2 DUSP2 GADD45A COMMD3 ARGLU1 DAD1 STK17B CCL4 RASSF5 PF4 TECR PIM1 ARHGAP27 AKAP19 WDFY2 CHD3 ENO1 PLBD1 MAX SNRPN ZCCHC7 RPS11 LILRB1 POLR2L CD2 H4C3 PDAP1 MBD4 SLBP IDH3G GET1 TGFBI PLXDC2 COQ4 IKZF1 SLC43A2 CTBS SAMD3 MEF2C PARP14 DNMT1 ANXA2R RPS13 PSME2 IDH2 TMEM50A PYHIN1 SORL1 NANS NPM1 PDE3B C12orf57 TMEM208 HLA-C FOSB FCGRT CCL5 RARA COX8A CCDC50 PRDM2 RUFY1 ADI1 QKI PPP3CA MAP1LC3B RPS28 CLEC7A UPF2 CD99 SLC38A10 NDFIP1 EIF2AK1 PSMB9 SSBP2 TRADD FGD3 LPGAT1 DOCK8 PCSK7 KLF13 AIDA APOBEC3C TLE5 ANPEP GNA15 RPL37 SOD2 FAM89B NCOA4 MAGED2 BACH1 PPM1F HMGB1 B2M TRAF5 SEMA4D EIF4E BTG1 GIMAP5 SFT2D1 HLA-DMA ZFAND1 COX5B TMED3 FBP1 NUMB PRPF38B FCER2 BST2 SDHA TRIM38 COX7C RASGRP1 EMD AQP3 CCDC88B BSG EIF3E CX3CR1 GLUL TRIM58 DNAJC15 HSPA5 MMD LAMTOR2 PYCR2 HMGN1 GYG1 SYNE2 URI1 CD96 VMA21 TCEA1 BCKDK OFD1 PTMS FKBP2 BLOC1S1 GNLY CAMK2D WDR1 CHMP6 IFRD1 ETV6 STOML2 ARHGAP26 FCN1 RABAC1 GLG1 TBL1X RPS29 AGFG1 RUNX3 ASAH1 PTPN1 S100A11 OAS1 ALDH2 TXK ACTR2 ITM2C TAOK1 CUTA GNAI2 RBPJ KANSL1 SYK H1-2 C9orf72 SATB1 SNX22 RIOK3 SPTLC2 IL2RB IL7R H2AC6 EBPL SEMA4A RPS14 KMT2C YPEL5 SH3YL1 GZMK SKAP1 UQCRC1 BIN1 IFNGR2 YIPF3 GUK1 TLR10 MFF CHMP4A CYFIP1 LSM5 ZEB2 ALDH3B1 ARPC1B ITGB1 PIP4K2A TWF2 DDIT4 GPR183 CCR1 GLS SECISBP2 CST3 STAU1 P2RX5 SYPL1 RICTOR F2R YWHAZ CPVL FERMT3 ABTB1 BCL2 RHOF ADISSP PLIN3 TPM4 RBL2 RPS20 CKAP4 DENND2D EIF3G RGS19 MCUR1 LYL1 APAF1 NUDT3 PAK1 SERINC5 CD69 ATP6V1F ARL6IP5 RNF167 SNX10 INPP5D BLTP2 MT-ND3 SCARB2 EIF4A2 TADA3 MPC2 CRBN OCIAD2 SYTL1 RAB13 CTSH ODF2L SLC38A1 ETFA CD302 FCGR2A LYST ARPC4 TMC6 ADK PLXNB2 NDUFB2 FCGR3A GAS2L1 FTL RAB7A SNRPD2 GIMAP8 CD27 CD14 R3HDM4 NAPA VCP PTTG1IP NSA2 MZT2B DBI MYC CXXC5 HIPK3 RHOG TRAPPC1 MFSD1 JOSD2 PRPF6 CHPT1 ENY2 TTC3 RPL10A POU2F2 LILRB3 GNPTAB ATM S100A10 IL17RA NAGA MGLL H2BC11 SPTAN1 DSTN TUBA4A SAT2 XAF1 UBA7 CNPY3 EIF1AY TMEM243 EEIG1 TRPS1 CCDC107 CD72 ARID4B COMT CNOT6L KMT2A TMEM59 CD53 CFD CD8A CAPZB RALB GGA2 APPL1 IQGAP2 RPS6 PDCD4 LY9 RCOR1 PAPOLA CYB561A3 RHOB CAP1 NICOL1 SPTSSA VCAN MTHFD2L MOB2 RASSF2 CAPZA1 KCTD20 REEP5 CD247 COTL1 LAPTM4A KLRB1 SEL1L3 ACAP2 LSP1 KIAA0040 GADD45B IPCEF1 KIAA0930 PDLIM1 RTN3 GNG7 YIF1B TSPO SLC16A3 DOK2 MYLK RHOC CYBB CTSW PEPD TAF1D SLC39A3 ARMCX3 GNL3 FKBP11 DPYSL2 ILK PPDPF ITM2A TSPAN14 CIRBP ARF1 ID3 COX6C ZNF467 ATP6V1G1 DR1 VAMP2 EMP3 ATP6V1E1 FOS ITGAM MYCBP2 UBL4A RXRA HERPUD1 NFE2 CD180 ORAI1 SLC25A37 PPP1R15A MECP2 NT5C3A SNAP23 ITFG1 BLOC1S2 FAM120A TMEM123 NASP VPS29 IQGAP1 BUD31 CORO1C PHB1 PAPSS1 AOAH TMEM140 COPA PSIP1 STX11 GZMM DDX6 HK1 RPS26 MYL6B KCNK6 TMEM156 TNFRSF13C IL10RA VPS37B NCF1 CNST ARF3 LYN ITSN2 TBC1D10C ARHGAP24 VEGFB CAMK1 MGAT4B ASAP1 C5AR1 PTCRA BET1 SSR4 GNS ASGR1 COX17 RAB4A G3BP2 PRDX6 ACTG1 LCP1 POLE4 ATP11A BTK STAB1 BAG1 DAAM1 TC2N MAPRE2 ISG15 CD9 DRAP1 ADAM10 PRNP RAP2B PTPN18 SUSD3 FTH1 MPST CD300LF EIF4EBP2 STAT6 ORMDL1 UBXN11 RPL3 VAPA S100A12 C1orf162 ACSL4 GTF3A JARID2 SPECC1 FKBP1A TCF7 ADAM15 FRAT2 ARPC5L CLTB GLIPR2 CTNNA1 SOX4 ABI1 TACC1 PRKCH GCA KIF2A RPS10 CRELD2 ZBTB20 TESC DNAJC4 EIF4G2 UROD GNAQ MYO1F TBPL1 TNFRSF17 SMCO4 RWDD1 SLC40A1 RPS12 ANKRD9 ARPC2 BAZ2B SIRPA GIMAP2 FPR1 PCMT1 SUN2 TSPAN33 PAK2 CDC42EP3 SRSF5 GFI1B RALGPS2 THEMIS2 PPM1A KLF3 PDIA3 PTP4A2 ARAP1 TPM1 CERT1 PDLIM2 MAL MARCKSL1 RCBTB2 PRDX2 OXLD1 OPTN ARPC5 RBM8A ATP2A3 PSMB10 RAB1A ZAP70 TAX1BP3 HGD RPS25 SP110 LRRFIP2 HIGD2A CD7 MTMR14 CD68 CAT AZI2 PRDX1 BLVRB TPST2 SLC2A3 CHCHD5 FAM162A HSD17B11 STMN1 RALY SAT1 RSBN1 TM9SF2 ERLEC1 RPS8 RAB11FIP1 CYCS FAM177A1 ST6GAL1 ROCK2 NDUFA5 FCGR2B GPANK1 ZC3HAV1 RPS3A CD63 LMAN2 CYRIA PGK1 AHR TUBA1A VASP FCER1G COX6B1 NOSIP H3-3B ARID3A ITGB2 CDC37 BAD PGRMC1 GPBP1 EIF4B MYL9 CDA NABP1 EPN1 HPCAL1 CCDC85B LEPROT RPL22L1 CD38 HVCN1 YBX3 SP140L SPN SRSF3 IL13RA1 SEC11C MAP3K7CL CBR1 HEBP2 TMED10 MAP3K2 NCF4 SPOCK2 CD82 ARID1B MBP TPI1 RPL30 DAPP1 PSAP LY96 H3C10 PARL SULF2 MED10 RABGAP1L BTN3A2 PTAFR HLA-B IRAK3 POLR3GL CEBPB CDIP1 CDKN2D FOXP1 PPP1R18 SDF2L1 IFI35 ACER3 NAP1L4 HSPA1A NCR3 KDELR2 RPS15A EVI2A S100A4 BNIP3L PTPRCAP RESF1 CEBPG TXNDC11 TNFRSF1A GUSB TNFSF10 SNX3 LIMS1 RBX1 AMD1 MIEN1 MZT2A HIPK2 GZMH AGTPBP1 SRA1 CTSA DOCK2 RBM3 FCRL5 TMED2 COPE GZMB CAPNS1 HRH2 MBD2 BIN2 IKZF3 SCPEP1 PSMB1 MLLT6 PRAM1 CREBZF SLC25A5 TAGLN2 TMEM91 UBE2H SH3BGRL3 SMOX DMTN RORA EEF1A1 COMMD7 HLA-A TRABD2A ANKRD28 OSBPL11 GNB1 SQSTM1 TCEAL8 IL6R ADD3 ZFP36L2 DBNL SFXN1 H3-3A NDUFA12 TAL1 MTPN RPS21 SON DUSP22 PARVB MAP3K3 YWHAQ LRRC25 NT5C PAG1 TRIP12 C19orf38 NOTCH2 AP2A1 PRRC2C CLEC12A MIF4GD BUB3 NDUFS7 BEX4 NAA38 PLA2G12A CCDC69 ABHD17A RPL22 RNF10 ICAM2 FCRL3 AHNAK RNF13 PHF3 VIM HSPE1 UBE2G1 KDELR1 SNN CAPN1 PTGS1 RPL9 BASP1 FCRL1 CSF1R ZSWIM6 PIN1 LDHB HSH2D POU2AF1 SERPINA1 RAB27A ADIPOR1 APMAP PNP FLII PLEC LILRA1 HMGB2 LACTB RAC2 N4BP2L1 CMC1 TTC14 THAP11 PDE7A MRPL33 EIF6 RAB11B COX5A CHMP1B CLINT1 HHEX MBNL1 IFITM3 GAPT USP3 MACROH2A1 HLA-DRB5 ATP6V1A UQCRB PCGF5 EIF1B EIF4EBP1 GIMAP7 WSB1 DCTN2 YWHAH MFNG CCDC12 SMAP2 SLC50A1 RAB11A OAZ2 ABI3 KDM6B GABARAPL2 ISCU SWAP70 ZNF217 SVIP RPS4X GRAMD1A PTPN6 SNF8 AHCYL1 PPT1 RGS18 STRBP MYH9 CAPG IL2RG PRDX3 COMMD6 EVI2B PRF1 YWHAE CD3E CD3D DUSP1 P2RY13 CLIC3 TUBB4B SLC7A7 PPIB MGAT4A GSN HLA-DQA2 NPTN TMEM219 MRPS6 SUMO3 ACTR10 S100A6 NEXN PCMTD1 MAPKAPK3 MOB3A LRRK2 PARVG RCSD1 ITGAL ANXA7 PIK3IP1 LAMP1 TAP1 AP2M1 UBR4 NUTF2 S100A8 SH3BGRL FAM32A NOP58 DYNLL1 PRMT2 MAP2K3 B4GALT3 PARK7 UQCRH ERAP2 POLR2E SMC4 TPM3 P4HB CSGALNACT2 GDI2 ODC1 CAMKK2 CSF3R RBBP6 SRSF7 CYB5R1 UBE2D2 DNAJC10 FGD4 RAB8A IFT57 SEC62 CD79A SUPT4H1 CLMB LYZ CD164 LTB H1-0 TUBA1C IK SMARCB1 BCAP31 SLC6A6 DNAJC1 TMBIM1 VMP1 FUS CD8B ACAA1 LMO2 CDC40 HADHB VKORC1 ELF1 DYNLRB1 ASB8 ARID1A CD40LG STK17A CNTRL LEPROTL1 ITGAX NDUFS6 PTPN12 PSMB3 CD6 NUCKS1 NUDT16 ITGA2B CALR WBP2 LASP1 TOMM7 IGSF6 TFEC CPPED1 RNF125 HAX1 NTAN1 BCL11A CRLF3 PRMT2IP FBXL5 LYPLAL1 BAX KLF10 MAPK1 SMDT1 FIBP LRRC59 CTTN UBALD2 LITAF ABRACL PPP3R1 HMOX1 EHD1 PTK2B NUCB1 RPL14 RHOA MCL1 APOBR TGFBR2 RPL36 MDM4 SH3BGRL2 SCAND1 LY6E CAMTA1 SIAH2 BCL2L1 BRI3 HLA-E CD151 TST IER5 RIN3 NUP214 SNX29 ANXA2 ACTN1 CMPK1 TMEM134 SELL RPL32 PKM MATK SLC25A24 RNF11 SP140 CD1D P2RX1 ARMC8 IL16 EPC1 STK24 TM7SF3 PLCG2 IER2 PREX1 TRAF3IP3 TRIM22 TREML1 EGFL7 MZB1 SIRPB1 ZFP36 TMA7 XCL2 SOD1 NCKAP1L C9orf78 SERPINB1 CES1 RPL17 UFC1 TNFAIP8 HOOK3 HLA-F TMEM167A TMOD3 CA2 SP1 RASSF4 AIF1 STAT2 HLA-DOB TCF4 MANF ANO6 GTF3C6 CSK UBB SRSF6 FGL2 CHP1 AGPAT2 RAB1B REST RPL39 MIS18BP1 CD22 NDUFA6 PYGL TOP1 ANKRD12 UNC93B1 TPP1 ST13 RHOQ RALBP1 USP8 CIITA CMIP CTDSP1 PPP1R9B STRAP SSB ALKBH7 HCST CANX CYBA EFHD2 LAT2 STX7 ANXA1 EHBP1L1 KLRG1 TAPBP BRK1 MNDA FCHSD2 THRAP3 HTATIP2 SLC11A1 RPS16 DERL3 FKBP5 YWHAG HSP90AB1 SEC14L1 FKBP15 DNAJC19 CCS GPX4 IRF8 LILRA5 ATP6V0B CYTIP SMS ENDOD1 EIF4A1 DGKZ FGR UBE2F MARCKS BACH2 SLC31A2 IFI27L2 BLOC1S6 ADAP2 MS4A1 ALOX5AP TMEM33 LSM10 JAK1 ING4 SNRPB SERP1 ARPP19 ESAM ARL4C PAX5 NDUFAF3 CLTC TLR4 UBE2J1 HCLS1 GAA SH3BP2 CD300E CSTB MT2A RPS6KA1 OS9 MAN1A1 PLEK DUSP23 RPS5 PRDX5 HM13 CTSB ATG3 GASK1B RBM6 FCRLA HMOX2 RNF213 ALOX5 HDLBP VAMP3 RILPL2 CISD3 LILRB2 CDV3 HSBP1 RPS18 VAMP5 HLA-DPB1 SSR2 RCAN3 PMVK APLP2 STK10 ADCY7 PICALM FNBP4 CFL1 BID UBXN2A APOBEC3A MID1IP1 HSPA8 ZDHHC7 SHKBP1 RNF181 WDR83OS JUN WDR11 S100A9 ZNF106 MYADM HP1BP3 MIDN NHSL2 ZNHIT1 BCL7A SMIM14 DCPS UCP2 RAB3D TBXAS1 NMI PNISR CDC42SE2 SERPINB6 TMT1A IRF2BP2 EPB41 PLAAT4 PRKACA CTSS TSPAN3 TRMT1 IFI30 SEC61B ACAP1 LGALS9 INSIG1 MAPK1IP1L POMP ANAPC5 CTSC STXBP2 CLDN5 BLNK ERCC1 MGST1 UPF3A SCP2 NIBAN3 ETS1 EVL TMEM63A GRINA ABLIM1 COPZ1 CSF2RA MSN TSC22D1 MTFR1L MRPL28 PLEKHF2 VOPP1 CELF1 CYRIB TLK1 ZBED11 AKR1C3 TRAT1 PARP1 LUC7L3 LRRFIP1 RPS23 CARS2 TTC39C GP1BA NHERF1 H1-3 RPS4Y1 CCR7 NENF CIAO2A CLTA DMAC2L EMC3 MAPK14 NKG7 SNRPF LIMD2 LY86 PIK3R1 CKLF HDGF PGLS CCT3 SLC2A6 RSU1 TNFRSF1B HEBP1 RER1 PIM2 OSTC ARHGAP18 OST4 DRAM2 RPL4 CDK6 NDUFB4 OAZ1 SRSF9 CMTM6 TESPA1 DIAPH1 DOK3 GCC2 MS4A7 ANP32B CDKN1A UBE2D1 DDX27 SRI QSOX1 KCNAB2 HLA-DRA GOLGA2 PNN ATF4 PPA1 VPS28 METRNL LGALS1 ATP6V1B2 DNAJB1 ANKRD10 MYL12B PTPRE ATP6AP1 CREG1 EIF4E2 PIK3AP1 TPD52 RNF149 ZNF385A CD52 TERF2IP ACP1 CYLD TNFRSF25 CLEC2D PID1 LTA4H RPL38 MTHFD2 BBX EP300 RBM25 TNRC6B SLC66A3 UVRAG GNG11 IFI6 AKIRIN2 RPL34 CD37 ARL6IP1 DHRS7 ATP1A1 UBE2L6 RPS19BP1 TOMM20 ARHGEF1 RTN4 FBL CYTH1 MS4A6A CD86 PDCD10 DAB2 UQCRFS1 TAF7 PKIG NOP10 FKBP8 BCL11B PTGDR ADPGK CD163 HMGA1 BANK1 MED13L TPR LILRA2 TKT SH3BP5 CMTM5 LBH CHST12 PLSCR1 CLEC4E NUCB2 LAT GZMA BNIP2 CTBP2 KCTD12 CALCOCO1 STOM RBM38 RPS27 ARRB1 MGAT1 FABP5 PTBP3 PSMB6 APP EZR SGK1 SUB1 LSM7 CUX1 RAB27B FYN VAMP8 CST7 PPBP ENTPD1 CREBRF TCIRG1 GSTO1 RBP7 NAMPT FDPS RGS10 EEF1B2 RPL24 KLF4 EML4 ABHD14B IRF3 SH2B3 ENKUR TNFSF13B NACC2 UNC13D LGALS3 PSMA7 SULT1A1 GLTP ATP2B1 RPL35A HSPB1 CASP1 CD19 SYMPK PLD3 TNRC18 FDFT1 RHOH PTEN TPGS2 SERF2 CLEC1B AFTPH PTPRC ATP6AP2 MRPL23 AP2S1 MSRB1 DCTN3 FEZ2 EIF5B TIPE2 EIF4G1 LAMTOR5 ADAM28 TFG GRAP2 TMEM205 XPNPEP1 CAMK4 SRPRB GPCPD1 SPI1 KLRF1 DENND10 HMG20B EIF3A TTC19 RPN2 TIMM8B ZNF593 HSP90B1 CD300A STK4 TMEM127 TMEM40 PSMD8 NME1 IFNGR1 MYL6 OSTF1 TBX21 RHEB CYB5R3 KRR1 RAB10 EAF2 PAIP2 GUCD1 WARS1 BICD2 DGKA DEF6 STARD3NL DPYD C1QBP S1PR5 C12orf75 SWI5 UBAC2 FDX1 FES SLC12A9 JAK2 ANAPC11 TACC3 GP9 CNN2 RAP1B FAM107B CASP3 ANAPC16 LMAN1 DNAJB6 MEGF9 NIBAN1 MTSS1 BBLN TMC8 GYPC CSTA TMBIM6 SPIB TPT1 RNF166 MKRN1 RPL18 OGFRL1 PRKAR2B LFNG DERA CTDSPL CD48 DDAH2 SIL1 TBCB CALM3 GSTK1 EDEM3 EMILIN2 CYFIP2 MLEC SPCS3 RPSA HTRA2 SNX27 CALM2 PRKCD TIMM13 CYB5R4 PCM1 CALM1 U2AF1 ACADVL CD3G ACRBP IQSEC1 INPP4B GMPR CFP SEC11A PLEKHO1 GAS7 FBXW5 PLEKHA1 POLR2G TSTD1 RPS17 PHPT1 IL6ST SBDS CDK13 SRM RPS3 LMO4 SKP1 KCNE3 TOLLIP WDR45 RAB32 GNG2 SEC61A1 LMNA TMEM154 ACTB AGTRAP PPP4C TCL1A HMGN3 CHCHD2 QPCT CORO1B ARHGAP15 CLCN3 ISG20 SLC15A3 SDHB GIMAP1 RPL23A FBXO7 RASGRP2 MLH3 NRGN NAAA MANBA MPG SMARCD2 VDAC3 TET2 VTI1B CCDC88A RNF130 ERV3-1 MBOAT7 GNB2 IFITM1 ID2 RASAL3 ARF4 NDUFB1 CDK2AP2 CTSZ GET3 ATF7IP MAP3K1 PLEKHB2 PRKCA TLN1 GNG5 TRAM1 AAK1 RSL24D1 MIF FHL1 CLPTM1L TYROBP SIGIRR PEBP1 LRBA RNH1 MPEG1 SRGN TMEM70 CCDC88C NFKBIZ BOD1L1 CHLSN ALG5 NT5M METTL9 CLEC2B ISCA1 TSC22D4 NME4 AGPAT1 MEPCE VPREB3 ABHD2 LGALS2 RPL5 GIMAP4 HLA-DRB1 HLA-DQB1 GBP2 PRKAR1A PSMB8 CTSD CCDC66 ARRDC1 SLFN5 RNASE6 CIMAP1B SCML4 DENND3 CDCA7L RPLP0 OSBPL8 ARF6 LSM2 IL4R WAS PLAUR SNX2 NFKBIA NBEAL2 PURA MYO9B KLF2 UXS1 SERINC3 CXCR4 LRP1 GABARAP HOPX MTURN SRSF10 HCK ARID5B NDUFS5 PILRA ARHGDIB LAMP2 ATOX1 XRN2 CD40 TYMP PXN RDH11 TSPAN13 SNX5 UBC PPM1K CREB5 CD47 MAFB RNPEP QRSL1 IFI16 DERL1 CLIC1 GHITM CD33 PRDX4 COMMD9 HNMT CERS2 N4BP2L2 SIRAL2 IGFBP7 STING1 PLEKHF1 IRF1 SNX18 LST1 CENPT PHACTR1 CD4 GLRX NADK PITPNC1 ARHGAP6 CHMP4B SIT1 RNASEH2B CHCHD10 BLVRA REL PSEN1 LAMTOR1 MOB1A TANK TRIOBP NAP1L1 DDOST SYNE1 RPA1 TMED5 HLA-DMB TMEM204 BST1 DMXL2 STAT3 FHIT TRIM8 SPON2 KLRD1 CEBPA PGAM1 LYAR NAGK CD59 FOSL2 RAC1 TMED4 DAZAP2 TMEM176B CYP1B1 SPNS1 PFN1 SPCS2 CHURC1 XBP1 ZCCHC17 CCND3 PYCARD DCK ZFAND6 RASSF3 NCF2 PACSIN2 UXT CCPG1 C1orf56 HSPD1 LAMTOR4 CISD2 RPL21 CMTM3 GLA DYNLT1 TIMP2 SF1 POLD4 RPS27A MAP3K11 UBE2R2 FCRL2 WDR13 RPS6KA4 TXN ATG16L2 AP1S2 CHMP2A ORAI2 CD74 ANXA4 CAST GPBAR1 RAB37 RRBP1 P2RY10 LSM1 CD36 FGD2 LEF1 NCOA3 CHST15 STX10 TUBB RAB31 WIPF1 SLC44A1 SYNGR2 RBM47 ZFAND5 NKTR PPP6R1 SPATS2 DAP IMPDH1 C16orf54 SKAP2 PLEKHA2 MT-ND6 HINT1 ZFP36L1 LCK TMED9 PPP2R5C PDXK SNAP29 CLPP ARHGDIA MEAF6 FAM3C KRAS SDCBP RGS2 BTG2 PDIA4 RAB5C RSL1D1 MAPRE1 ITGB7 IRAG2 TSEN34 ERP29 CARD16 FAR1 PTRHD1 ANKRD44 ATP1B3 PGD CCND2 GLB1 MPP1 PSTPIP1 BRD3 UBE2E3 ARF5 GSTP1 MAML2 UQCRQ ECH1 RPA2 TALDO1 SHFL MCMBP MYD88 REXO2 FLNA DHRS4L2 OXNAD1 VCL BLK C12orf76 ELOVL5 DDX24 RGCC TIMP1 AHCY SLCO3A1 PSME1 FGFBP2 ANXA6 OSCAR IL32 LDHA PRCP PTPN4 PSMA4 DICER1 NDUFB7 SAMHD1 ZYX GNAS RPL37A CCNG1 MEF2A SLC24A4 HLA-DPA1 HEXB USF2 BIRC3 DDX39B KLF6 C19orf53

Column: ijmsv20p0267s4.xlsx-mean_in_Health-Unnamed_4; ijmsv20p0267s4.xlsx-pvalue_in_Health-Unnamed_4
Caption: Supplementary table 3  Click here for additional data file
Genes (308): RYK IL16 EDA PVR BMP7 COL7A1 NECTIN2 FN1 CD40LG CXCR6 DSC2 CXADR HGF CD2 COL1A1 COL16A1 RLN2 DSG2 XCL1 EFNA3 ADGRG5 COL24A1 CD27 CCR3 PF4 BMP2 COL26A1 ICAM1 FZD7 TNFRSF1B DLL3 L1CAM SELP INSL3 TG COL6A2 GPR42 PLG PRLR CEACAM1 MST1 TNFRSF8 CD6 GPR19 ACKR2 COL5A1 TNFRSF10B CRTAM NAMPT IFNG NTRK1 ADRB2 FCGR2A LGALS9 ESAM IFNL1 TBXA2R LRP1 COL9A2 WNT3A TGFB3 ACVR2A COL13A1 CSF2 CXCL17 IAPP CXCL11 IL1B IGFL2 CSF1 ERBB3 COPA ASGR2 TNFRSF17 CXCR3 ICAM3 ICOSLG SIRPA RSPO3 UCN NRG2 PLAUR PECAM1 COL17A1 COL1A2 FCER2 SPN ADORA2A NRG1 PLD2 COL4A3 LTBR WNT1 BTLA PDGFRB EFNB2 FZD6 ADGRV1 ANXA1 KISS1 THBS1 NRP1 WNT7B COL6A3 FBN1 TNFSF12 FFAR2 CXCL3 GLRA2 IFNB1 FZD9 MADCAM1 GRIN2D FAM3C CNR2 COL9A3 DPP4 PTHLH PTGIR VGF PLXNB2 COL10A1 NPPA TFRC OXT COL12A1 NCAM1 JAG1 COL5A3 NGFR VTN KIT TNFSF4 DSC1 EPHA4 TNFRSF11B CD226 LEP MERTK COL6A6 XCR1 C3 COL8A1 FLT4 FGF5 SEMA4A COL14A1 CD200 COL27A1 CD72 IDE FPR2 POMC ADORA2B CD52 FLT1 COL9A1 TYRO3 MET CCL2 FGFR4 SEMA3E EPHB3 CD44 CLEC2B ICAM2 CCL1 OMD ADORA1 APP CD55 VEGFA ADORA3 GDF11 ICAM4 PTGER3 BMP8B KLRB1 GH1 CXCL2 NMU COL19A1 CXCL8 CCR8 GPR25 NRTN EFNA5 IFNE EPHB2 COL5A2 COL18A1 CD46 CXCL1 NECTIN1 CADM3 VWF EPHB1 IL6 TNFRSF10C COL8A2 GPR75 PODXL CD80 FGF7 CDH1 TNFSF11 PDGFB CSF1R EGF PRL C5AR1 TNFSF14 FAS WNT7A TNFRSF10A GPR37L1 COL4A4 CXCR2 GRIN2A AVP RLN1 TGFB2 CXCL10 LAMP1 TNFRSF1A INHBC AXL TGFB1 CD28 NRP2 PROK1 F11R CD48 PMCH IGF1 EPHB4 CD70 PLXNB1 FGFR2 TNFSF9 FPR3 CTLA4 WNT2B COL6A1 WNT4 BDNF CD1D GNRH1 CXCR1 EPHA2 TNC LGR4 TIGIT PROS1 TNFRSF13C NOTCH3 SCGB3A1 CORT TNFSF10 IL13 CCL25 EPOR PPBP CD99 CD47 CX3CR1 TNFSF13 EFNA1 GHSR JAM2 INHBE CD96 COL15A1 FGFR1 PDGFA CCR1 MDK CD74 GP1BA NOTCH1 CCR6 GRN PROKR1 FLT3 LAMC1 ADIPOQ VCAM1 SELL NOTCH2 CD160 JAM3 CD40 PDGFRA CADM1 FGF2 EFNA4 FGF18 CCR10 TNFSF15 IL15 C5 TIMP1 THY1 GDF9 MMP2 TNFRSF13B ADM CCL22

Column: ijmsv20p0267s4.xlsx-mean_in_Health-Unnamed_5; ijmsv20p0267s4.xlsx-pvalue_in_Health-Unnamed_5
Caption: Supplementary table 3  Click here for additional data file
Genes (311): SCTR FZD4 JAG1 SELPLG IL10 ACKR3 PLAUR CCR3 PRLR LTBR HRH1 FZD1 OSM AIMP1 FAS C5AR2 CCR9 LSR RPS19 MST1R SIRPG EPHB4 SORT1 IL2 TNFRSF4 XPR1 WNT7A CSF2 FLT1 EFNB2 PILRA NAMPT CELSR2 LRP1 IL1B NECTIN3 FZD2 MET NOTCH3 GPRC5B MCHR1 FPR3 CD86 MRC1 IL13 GPRC5D PDGFC CX3CL1 TYRO3 TNFSF10 CXCR3 IL11 CELSR3 NTRK1 P2RY6 SEMA3C AVPR2 ADGRG5 L1CAM CD274 CXCL5 SIGLEC10 CD70 IL24 CXCR1 IL9 SORL1 EDAR APP GHRL IL5 SEMA4C BMP8A COLEC12 IL34 TNFRSF9 CCL2 GRN IL16 TGFBR3 CD38 CNR2 IL17C COPA CKLF PLXND1 CD83 VSIR NTRK2 ROR2 ALOX5AP C3AR1 DLL3 CD44 ARF1 NECTIN1 EDA2R CSF1R ESAM KLRG1 CD96 EPHB3 PGF IL15 ACVR2B TNFSF9 TIGIT SPN KL GPR35 TMEM219 SEMA4D PDGFD FASLG CD80 AREG BST2 TNFRSF12A INHBA EFNA4 IL17A CADM3 IGF1R DAG1 LGR4 CCL28 CCR2 IGFLR1 BMP7 TNFSF8 AXL ADIPOQ AMH RAET1E C5AR1 IL18 LCK CXCL9 CD58 ENHO VEGFA PRLHR NPR2 HGF CCR8 HEBP1 CCR4 TNFSF13B INSL3 RIPK1 VEGFC LGR6 CD244 FGF5 LEAP2 XCL1 FZD3 CR2 CD47 MARCO EPHA4 CCR5 BMP6 DSG2 MC1R PTPRR INHBC INHBB ULBP1 CD34 GDF10 RXFP1 EFNB1 LDLR NOTCH1 PSAP ADRB2 BMP4 ITGAL CD36 BMP3 CCL20 ACKR4 ADGRV1 PDGFRA MRGPRX2 CLEC4M FZD8 IL15RA PTPRS FGFR2 NETO2 NCAM1 CRHR2 SEMA3A PDCD1LG2 PDGFRB HAVCR2 KISS1R TNFRSF10D ADGRE5 SLC1A5 FGFR1 GDF5 CSF1 GDF7 RYK CLEC2D SELL RSPO3 ALK MRC2 GPHA2 NECTIN2 FZD5 XCL2 SCGB3A1 TNFRSF1B DPP4 TNFSF13 IL7 TNFRSF1A WNT1 EFNA5 CCR10 NCR3LG1 GHR FGFR4 CD226 CD200R1 CXCL16 GHSR OXTR MS4A4A GDF11 CD22 CXCR2 LEPR TNFSF11 AVPR1A NMUR1 ERFE F11R NECTIN4 NRG1 ULBP2 PTH2R EPB41L1 FPR1 FGF9 ASGR1 BDNF ERBB3 CD209 KITLG EFNA3 CADM1 CSHL1 VEGFB FPR2 TNFRSF25 SIGLEC1 PROKR1 ENTPD1 HBEGF PROK2 SEMA4G EPHA2 NPR3 CD40LG ALCAM IL6 IDE CCL27 CD24 SLC7A1 BMP2 TNFRSF11A FLT3LG ADGRG3 SIRPA TNFRSF17 EPHB1 FGF23 GRIN2C JAM3 RETN INHBE SMO GAS6 CAMP SLAMF1 FLT4 JAG2 NOTCH2 GNRHR WNT3A CCR1 DSC3 HRH4 CADM4 FAM3C VIPR1 KLRF1 EPHB2 FGFRL1 ICOS WNT4 FGF7 IL1RN ULBP3

Column: ijmsv20p0267s4.xlsx-mean_in_HCC-Unnamed_4; ijmsv20p0267s4.xlsx-pvalue_in_HCC-Unnamed_4
Caption: Supplementary table 3  Click here for additional data file
Genes (450): COL1A1 TNFSF13 CCR7 RSPO4 AGT CCL2 LAMP1 ADORA2A SPP1 TIMP1 CXCL13 L1CAM PLAUR COL4A2 PVR F10 BTC CD52 CXCL3 WNT1 DSG2 GLRA2 SIRPA DLL4 TNC CD80 RSPO1 FPR3 NOTCH1 CD8A PTHLH EFNA3 TNFRSF13C COL18A1 GPR37L1 NOTCH3 CCL22 GUCY2C EFNA5 FLT3 LEFTY1 LAMA3 GDF11 FAM3C CTLA4 TGFB1 IFNL2 HCRT COL15A1 KIT NTSR1 CXCL2 BTLA ERBB3 EPHB3 COL9A2 ADIPOQ EPHB1 CDH1 FN1 IGFL1 COL20A1 NPPB FGF3 IL1B EPHA2 AVP GDF9 THY1 WNT2 SELE TNFSF4 COL21A1 CCR10 SEMA3E C5AR1 PLD2 ADORA1 TBXA2R COL12A1 IFNE IFNG TEK ACKR2 DLL3 HGF GNRH1 CEACAM8 EGFR MTNR1B CXCL11 CALCB IFNK WNT7A THBS1 CCRL2 PTN INS IFNA10 GPR37 IGFL2 EPHB2 NCAM1 CD28 CCR6 DSC2 CRHR2 TNFRSF10C COL6A1 COL9A3 CCR4 IL6 LEP NRP1 IGF2 IGFL3 CCL19 COL7A1 PPBP IFNA14 WNT7B PDGFRB COL22A1 IFNA21 COL2A1 GRIN2D MSTN JAM2 CEACAM5 NPFFR1 IGF1 SEMA5A NTRK1 C5 IFNA5 FLT1 ICAM2 EDA KLRB1 BMP7 UCN CADM1 TNFSF14 COL6A6 FGFR1 CD27 COL1A2 COL8A1 LGALS9 NPR1 PDGFA COL13A1 WNT3A FFAR2 CMKLR1 NGFR CXCR3 NPR3 RYK CCR5 CXCR2 APLNR CGA NRP2 CXCR1 PROKR2 EPOR SCGB3A1 JAM3 VEGFA QRFP PF4 PLXNB2 CD46 IDE NTF4 COL8A2 PROS1 LEFTY2 TGFB3 CSF1 GAST TSHB PROKR1 EREG CXCL1 POMC CER1 FGF17 FGF18 EFNA4 MERTK CXCL10 TG FGF5 GH1 DLK1 EDN2 CD44 ROS1 COL26A1 NOTCH2 FGFR3 CSF3 INHBE CHRNA7 CNR2 COL4A5 CD2 TNFSF9 VGF PSPN MST1 TNFRSF17 ADM CD40LG CRH IFNA6 NAMPT GDNF TNFRSF10B OMD ICAM3 CD48 AXL COL4A3 ANGPT2 WNT2B COPA TYRO3 IFNW1 GRIN2B PLG NPR2 GALR3 VWF EPHA8 NRTN PMCH TNFSF12 CORT FGF1 IFNL1 TGFB2 PTGIR FGF6 IL16 IL13 CXCL17 GPR42 CCR2 FCGR2A RLN2 ICAM4 TFRC DSG1 TNFRSF1A PDGFRA SEMA4A COL24A1 CX3CR1 COL28A1 FPR2 EPHA4 ADRB2 CALCA COL3A1 GAL F11R COL19A1 PLXNB1 EPO NPPA CSF1R CXCL8 ARTN CCL25 FGF7 PTGER3 NRG1 IL15 GP1BA CXCR6 MMP2 FGF2 EFNB2 IL4 KDR TNFRSF13B CD1D CEACAM6 OXT ADCYAP1 SELL NRG3 TNFSF15 GPR19 CCL24 TTR ADORA3 WNT5A FGFR2 INSL3 PYY GCG FZD7 TNFRSF11B VIP IFNB1 LHB RSPO3 CCR3 GH2 KLRG2 CCK IFNA17 WNT4 COL5A3 GRP IAPP GALR2 FZD6 BDNF CD47 FGF10 ASGR2 GIP FGF4 FLT4 RLN1 COL4A6 FSHB ESAM ACVR2A GPR75 CD74 FBN1 ACE2 PRL CD160 CSPG4 GALR1 XCR1 CD6 GRIN2A VCAM1 ACKR3 GRN ACKR1 INHA CD200 TNFRSF8 PECAM1 MDK NGF COL16A1 NMU TNFRSF6B TRH GHRH PDGFB CADM3 DPP4 CD72 COL17A1 CD40 CXCL5 TNFSF10 F2 EPHB4 CCL1 NTF3 MET GFRAL CALCR COL6A3 COL4A4 KNG1 GPR25 GLP2R ANXA1 ADORA2B CD70 INHBC COL5A2 CLEC2B FCER2 CXADR FAS LAMC1 RSPO2 PROK1 IFNA16 TNFRSF10A MADCAM1 CSF2 SPN JAG1 TFF1 FGFR4 PRLR AGRP SELP GDF1 GHSR COL9A1 DSC1 COL5A1 TNFSF11 RXFP4 NRG2 GHRHR THPO EFNA1 LTBR GNRH2 COL6A5 CCL8 NMS CCR8 PPY APELA ERBB4 COL27A1 PLA2G2A LGR4 PODXL TNFRSF1B CCR1 BMP10 VTN ICAM1 LGR5 COL11A1 C3 BMP2 EGF CRTAM COL10A1 EPHA3 BMP8B APP COL4A1 GPHA2 COL6A2 SSTR1 CEACAM1 COL14A1 CXCL12 LRP5

Column: ijmsv20p0267s4.xlsx-mean_in_HCC-Unnamed_5; ijmsv20p0267s4.xlsx-pvalue_in_HCC-Unnamed_5
Caption: Supplementary table 3  Click here for additional data file
Genes (449): IDE TEK MS4A4A CD70 NPPB IL13 EPHA4 PDGFC CCKBR IGF2R SEMA4D NPY5R IGFLR1 SMO ROR1 CELSR3 CSHL1 CEACAM8 FASLG CCL27 LTBR CKLF ULBP2 NCAM1 NODAL GHRHR HCRTR1 RXFP2 BST2 P2RY6 SELL NRG1 ACKR3 MC5R PDGFD RYK TNFSF9 OSM NTRK1 CD34 FZD5 CD1D FZD4 GDF11 PRLHR COLEC12 TIGIT IL4 TNFRSF12A CCR3 RSPO3 MRGPRX2 BDKRB1 EFNB1 QRFPR CXCL6 SEMA4C EPOR NAMPT CD24 GHRL ALOX5AP GHSR MCHR1 RSPO1 RIPK1 ACKR4 L1CAM CCL17 NPPC LCK NCR3LG1 FPR1 PTGER4 SLC1A5 CD274 CEACAM5 ADCYAP1R1 EFNA5 WNT4 GPRC5B SEMA6D FPR2 SST KITLG MRC1 C3AR1 RSPO2 CADM4 IL17A SELE EDAR TNFRSF1A BMP5 CXCL16 IL2 TNFSF10 FAM3B SELPLG ADIPOQ TNFRSF6B VEGFB FGFR3 ADM2 SLC7A1 FZD3 JAM3 FLT1 FAM3C ROR2 BMPR1A EPHA7 NOTCH2 SCTR GDF3 TNFRSF11A LRP1 DSG2 FZD2 NPR2 GDF7 CD86 BMP6 VWF CD226 LDLR CD58 CD36 ITGAL KDR AGTR1 TNFRSF9 IL17F PTPRZ1 INHBB ESAM IL16 TSHR GDF15 ACKR1 EPHB1 SSTR1 IL15RA CD40LG C5AR1 IL17C FGF7 TNFSF13B GPRC5D DPP4 TGFB1 CD44 BMP4 UCN2 GPR35 EPHB4 ICOS NPR1 MC1R ULBP3 PTH2R EFNB3 GDNF XCL2 GPR151 PDGFRA CCR5 INSL5 RSPO4 AVPR1A PGF CXCL12 OXTR FGFRL1 GALR1 CXCR2 EGFR VIPR2 SEMA4G MPL CR2 SORT1 PTN LGR6 MC2R WNT5B SEMA3C SORL1 IL36G CXCR4 EPHB3 DSC1 AGTR2 FGFR1 AXL CD96 ANGPT1 CXCR1 CLCF1 IL15 EFNA3 NMUR1 IL1RN CADM1 ADRB2 FGF23 CCR1 ERBB3 INHBE CD38 ASGR1 PLAUR JAG2 CCL8 C5AR2 PRLR INHBC CD200R1 LSR IL36A NTRK3 PTPRS DLK1 FGFR4 FGFR2 NPVF PROKR1 CD244 NRG4 IL36B CCL2 EPHA6 HRH4 GALP PTH1R VIPR1 PROK2 SIRPA CCKAR CEACAM6 SIGLEC1 NTF3 FCRL4 IL1B GAS6 IL34 TNFRSF10D DSC3 BMP3 GDF1 NPR3 GRIN2B IL13RA2 CCR8 XPR1 WNT3A CCL20 CD209 CRIPTO RETN EPGN APLN IL19 CCR9 LGR4 SEMA3A IL38 CRHR2 CD177 CSF3 HEBP1 ALK PSAP WNT11 HBEGF SLURP1 IL21 EPHA5 TNFRSF25 CSF1 NMUR2 TRHR IL6 BMP7 EPHB2 IL18 IL7 CXCL5 PROKR2 INHBA GAL FZD1 SIRPG CCL13 CNR2 GPR152 HCRTR2 APP CNTF SPN ENTPD1 TMEM219 CELSR2 TNFSF13 HAVCR2 CLEC2D CD80 ARF1 IL5 MARCO FGF9 RAET1E SEMA3F RARRES2 CSF3R CXCR5 EFNA4 BDNF GRPR FLT3LG VEGFA DLL3 ANGPT4 EFNB2 ERBB4 FSHR SCGB3A1 ACVR2B WNT5A TGFA NTS AIMP1 HTR4 GDF10 HGF NPY1R RAET1G IL36RN CCL28 F11R GRIN2C IL24 IGF1R CCL19 CSF1R EPB41L1 SLAMF1 NOTCH1 MRC2 RAET1L CXCL9 MC3R CAMP CCR4 MST1R GUCA2B CCR2 TYRO3 DSC2 CCL26 NTF4 NETO2 FAS RXFP1 EDA2R PDCD1LG2 LEPR JAG1 AVPR2 KLRG1 IL10 KLRF1 PDGFRB PTPRR NOTCH3 CEACAM1 BTC LEAP2 ADM VEGFC CXCR3 IL26 INSR PLXNB3 ALCAM DLL4 IL25 CD83 MET XCL1 GHR BMP10 GNRHR TNFRSF4 IL22 TNFRSF1B TNFRSF17 NTRK2 CD47 SIGLEC10 EDNRA F2 FGF3 OSTN FPR3 GRN EPHA3 LIF IL1A COPA CD22 INSL3 EPHA8 KL GLG1 AREG ENHO NPY2R MSTN EGF CX3CL1 IL33 TGFBR3 ULBP1 EPHA2 IL11 CALCR DAG1 BMP2 TNFSF11 FLT4 IL20 APLNR HRH1 FGF5 GDF2 ALB ANTXR1 NPY4R CCR10 NGFR RPS19 PLXND1 BMP8A GCG AMH TNFSF8 LHCGR GDF6
